Gene lists read by software from the paper's tables and supplementary files (Rummagene). Names were converted to human gene symbols, whatever the organism studied; row order is not kept.

Genes (6): IL4 IL5 IL6 CD8A CD4 IL10
Column: v1.xml-Table_1-Antigen

Genes (6): CD4 CR2 CD8A PTPRC CD5 CD19
Column: v1.xml-Table_2-Antigen

Paper: PMC13813164
